Gene lists read by software from the paper's tables and supplementary files (Rummagene). Names were converted to human gene symbols, whatever the organism studied; row order is not kept.

Genes (918): PSMC1 HMGA1 RIPOR1 SCD ZC2HC1A CREBZF DAP3 TBL1X CHERP TTC28 IL6ST REEP1 ANTXR1 RNF38 GPAM GUCY1A1 MOSMO SMARCAD1 HSPA4L NDUFAF2 TAOK3 SHANK3 ELAPOR2 YIPF4 RNGTT TUBA1B TMEM201 TPM1 DBI CLIC1 AMOT CREB5 ANKMY2 HECTD2 NHLRC2 PHC3 ZFHX4 COL4A2 NAE1 GALNT1 TRIM36 EBNA1BP2 CSNK2A2 TPR RPS27A CCT2 FSIP2 GPRC5B FARSB RRN3 HSBP1 TNRC6B HIGD1A PCLO MSMO1 NUMBL COQ7 SDAD1 KARS1 ZC4H2 TSC22D1 PDIA3 TUBB2A CISD2 JAKMIP3 ITGB8 IL11RA SHISA6 CYRIA PNPLA6 STK38 TXN TTYH3 KCNK12 NRDC KLHDC10 STARD4 MOAP1 GNL3 RPLP2 EIF2S2 RCOR3 OAT GYS1 CDK8 SPP1 LUZP2 PDE5A CRYBG1 NSF NSG1 CD63 PASK RCAN2 BBX ZC3H4 PIP4K2C GOLGA8A ABCA2 ATN1 RPL32 GLOD4 TPM3 FBRSL1 ZC3H15 VCP KIF3A CD47 XPO7 CTR9 KSR2 LDLRAD4 ACSL4 SAMD4B SLC16A7 VDAC2 RBM4 BEX5 RXRG POU2F1 SCG2 UBR1 TTLL1 CHML RUFY3 DYNLL2 HRK DLGAP2 CRTC1 ZNF121 TUB CNOT6 GDE1 MCAM TMEM163 NEFL ZMAT2 ZFP14 SEPTIN11 CREG2 CYCS TNK2 BRINP1 CNTN1 VKORC1L1 HSD17B4 PRR12 MAP7D1 RPS29 SCG5 SIX3 IQSEC2 SQLE DPYSL3 EBF4 MYEF2 KLHL12 IKZF4 RPL7 ACTL6B NBN DOK5 TDRP KCNK9 PAICS CAPZA1 DCHS1 PLEKHM3 ZFHX2 AKT3 CCDC92 FBXL2 SESN3 ETF1 HSPD1 GNPDA1 KLHL13 RPS6KA3 MTSS1 PGM2L1 DDX18 ST8SIA5 SRRM4 DIRAS2 RPS4X TUBA1C ARHGAP36 RAB31 NDUFA6 KITLG RFX7 HSPA4 SYT4 SPOCK3 KCNF1 TLCD3B RPS6KA2 ARL6IP1 AFG2A UQCRQ STX3 RRP36 TMEM132A DDX3X CDH20 CAPN7 NUDT15 DDR1 SETD1B NUTF2 SYNGAP1 CORO7 SORL1 SKI NALF2 VDAC1 JPT1 PLEKHA6 CAMTA2 PCMT1 HIVEP3 WDR82 CBARP SETD7 XRCC5 CPEB3 DPCD SARAF MAN2C1 BCAP31 TMEM178B KIFAP3 GPD1L BACH2 PLPPR1 ADARB2 CFL1 CHRM3 TMSB15A ASPNAT RPL11 PIAS2 KALRN ASMTL BZW2 RSL1D1 DCLRE1A NDUFB9 RPL35A DENND2A DDX24 UFC1 MGAT4C PTCH1 PXDN RNF2 ZNF618 RPL31 AGAP2 FH NTRK3 PPP2R3C BEX2 TUBA1A LRRC27 RPL35 XPO4 ARID5A TOMM20 RASSF2 RAB10 EP300 MORF4L2 PTPRG POLR3A KNDC1 WNK1 ATP7B TSHZ3 SSB HSP90B1 RUVBL1 NKAIN2 TUBB SIPA1L3 PRDX2 TMEM35A GMPS VDAC3 OXSR1 COPB1 SELENOW RASSF1 YWHAG BRPF3 FAM107B GNL2 RPL5 NIPA1 COX7B PRKX KCNB1 API5 NPR3 NEIL2 CLCN4 NOS1 MTCL1 ARC FLRT3 MAU2 NSMCE4A ATP11A OGDHL EPHB1 GRAMD1B RAB15 SEC24A RPL38 IARS2 CACNA1H CIC ZCCHC14 NIF3L1 TMEM8B MRPL47 PKN1 MDGA1 BCL11B GRN ATP6V1C1 NAP1L2 CSMD2 HCFC1 MAST1 SLITRK4 GALNT14 DHDDS MGST3 RARS2 RPS3A RAPGEF1 POLR1E MTG1 CREBBP BAHCC1 KANSL1 PPIB KCNC1 MAGEH1 SCAF4 TESK1 FDPS MAP2K4 PPP6C MATCAP2 AKT2 DPF3 PROSER1 SRF DNAJC12 FLNA ARHGAP33 MAPK8IP1 ZHX1 ZNF436 RABGAP1L VEZT G3BP2 SMU1 HACD3 RPL34 KIDINS220 SLC2A3 GPR27 RNF5 RPS25 SYN3 ARSB NOVA2 RAB23 GSTM3 FBL WIPF3 PACS1 RAB9B ZSWIM8 CMPK1 RPL26 B4GAT1 LANCL2 UBC GNB1 PABPC1 ENC1 ZC3H18 KCTD10 MN1 RNF20 CTNNB1 UBR4 DNAJB6 PFKP KPNA2 NSG2 ATXN2L ADRA1A ZNF586 AP3M2 KLF8 SLITRK5 KMT2A EYA4 PSMC4 WDR12 ZCCHC12 ERBB4 RNASET2 PPAT PHB1 UNC13B PRDM11 SLC39A6 RAB18 CELSR3 VPS50 YWHAQ POLR2B FBXL16 RPL19 PRKACA KPNB1 SEMA6B POLB GRM5 ESYT2 GOT2 NYNRIN GOLGA8B NOVA1 COPS9 CTSC MBOAT2 RBBP8 LMO3 NACAD CCT4 ATRNL1 THY1 MAN1B1 YBX1 ZNF516 TCEAL5 ATP5ME RPLP0 SZT2 CITED2 RANBP2 GABRA2 CCNC TET3 AZIN1 NDUFS4 BTG3 TFRC CHM SGPP1 ANKRD11 TXNDC17 PFKFB2 PLP1 RNF150 PEA15 PTPRN2 NNAT RPS23 MT-ND3 FAM20B FAM120B POM121C VGF DYNLL1 TRRAP GSE1 SLC16A14 SEC31B XKR6 FNDC3A GGH NDUFB2 ADCY5 TM9SF3 IQSEC1 SLC9A7 RNF152 BCAS2 SBK1 NME1 UQCRC2 ZNF213 RND3 TNRC18 UFM1 WDR26 NFAT5 NXPE3 PARP1 ATP2B1 NOLC1 HSPA8 KMT2C SELENON HSP90AB1 ADCY1 RGS4 RPS12 RPS24 MAF FSTL4 RAD54L2 TUBB4B PTPN1 MPPED2 DCP2 CCT7 EPRS1 ATP11C MYL12B CNTFR KCNC3 MBD5 CDH23 NDN IQSEC3 FKBP11 ABCE1 NCAN CHID1 ACAD8 ABHD17A SELENOT ELAVL3 EEIG1 TOP2B UCHL1 ELAVL1 HMGCS1 CCT5 RPH3A SNX4 SLC6A8 CALB1 USP36 IGF2R SHISA5 SCUBE3 INPP5J FEZ1 LDHB ZMYND11 AUTS2 PBX3 CKAP5 NDUFB11 RPL30 INPP4B SLC44A5 ATP6V1A COX6C IL1RAPL2 AFF3 GDI2 CNR1 CSE1L DLGAP4 RAB11A STMN2 NECAP1 POM121 GLO1 YWHAE LRPPRC PANX1 CALM1 ZNF483 PALLD BCL9L TRERF1 ZZZ3 AKR1A1 RPL37A SH3KBP1 ZMAT1 ZNF84 DNM1L PTCHD4 MRPL35 NRG1 UBA2 ATP1A1 HSPBP1 FMN2 BCL11A TMEM179 STX16 FAN1 RTN1 TIAL1 PRKAR2A PLEKHB2 COL12A1 CPNE4 RANBP1 ARID1B SHANK2 NCOR2 TNR PRDX1 PYROXD1 ABR MEGF10 DHCR24 AGTPBP1 LRRC4B SYMPK KDM1B PRRC2A LPP PRMT9 DLG4 STIP1 TRDMT1 INSIG1 DCTN4 RPL27 HELZ SYT13 BTBD2 MEST ATMIN TERF2IP PCDHB10 RIT1 PDHX DLAT ILF2 KIAA1671 SCN3B PLXNB2 DPH3 PRKAB2 PAK6 PEBP1 LRFN1 RPL12 LZTS3 GPRASP1 PPIA XPO1 NDUFV3 DKK3 ZNF704 MAPK1 NOPCHAP1 XRN1 NOP10 GRIN1 UBA3 KCTD20 CCT8 LRRC7 NRIP1 LRRTM1 ERP29 SHANK1 PREPL FRMPD4 RAB27B AFF2 ZNF337 KDM1A OPA1 ATP1B2 SHC2 CPLX2 EEF1B2 TCF25 PPID PLEKHG2 ATP5F1B MTDH MRFAP1L1 PCDH11X ATP5IF1 NAP1L3 ZYX DNAJA1 BCL2L11 HDAC8 PER1 TSR1 BBLN GDPD1 GPATCH8 WDR44 CFAP263 GNPAT RPSA GRM3 PLXNA3 TMEM59L FAM3C ARHGAP26 CYB5R3 GDPD5 FTSJ1 MPPED1 GRIK5 HPCA IDI1 MOCS2 ERI3 COPS8 KPNA4 DNAJC10 HECTD4 APOO GSPT2 MADD NUP210 HSDL1 ACAT2 SLC6A17 MINK1 KIAA1217 TACC2 AMD1 RAI1 MDH1 SYNPR CACYBP CMIP ETFB SOD1 IDH1 EIF3I CETN2 GALNT7 YWHAB GJD2 DNAJA2 FDFT1 MORF4L1 RAP1GDS1 HSPA13 LMTK3 CC2D1B IRF2BP2 MFAP3 PLEKHH1 PPP6R1 GOT1 DAD1 XRCC6 WDR47 MTMR9 UQCRH PSMA3 STXBP1 PKD1 GLCE DSCAML1 INSR SRSF3 CCT6A SNRPB2 VBP1 CALM2 DNAJC8 SAMD5 TMEM183A CFAP20 PEX2 CLIP3 RASD2 KBTBD6 RIOK1 MSI2 IL17RD PCNX2 ZNF382 MYO10 BRD4 PPM1B NCALD SMCHD1 UBE2N PPP1R7 ST6GAL2 SEC14L1 AGPAT4 ATP6AP2 C1orf216 ATP8A1 PCDHB3 RPL9 WDR43 NECAB2 SLC25A22 PIP5K1C KCNMA1 PSAP UBE2T DRG1 POLE3 DHX9 ITFG1 GALNT11 ZNF776 MICU3 CAMK2B ATP5MK ELAVL2 SV2B RANBP6 OCIAD1 NBAS COXFA4 UNC80 SAMD14 SCRT1 ITM2B PACC1 CYFIP2 REXO1 RERE TARDBP TANC2 IGSF9B BTF3 AHSA1 DGAT1 SNRNP70 SERBP1 PRDX4 BZW1 CYRIB DYNC1LI1 RPL39 UST ODC1 ZDHHC17 SLC9A6 USP33 YLPM1 PPP2R5B TRIM8 AHDC1 ATP5F1A LIN7C FAT1 JUND CACNA1C SH3BGRL SLC6A15 RFX3 ZMIZ2 NDFIP1 NPTXR HMGCR CYB561 PCDH7 GABRB2 RPS18 CDKL2 MCM4 KCNK3 TCP1 NT5DC3 EP400 SPG11 PLXNC1 DENND5A SCGN COX7A2 DRAXIN NDUFB6 ATP5F1C UBE2L6 TGFBRAP1 NACA EXD3 ZFHX3 KLHL7 DUSP8 KCNJ6 HTATSF1 CYP4V2 PLCXD2 SGCD METTL2B INO80D SELENOI SAR1A CACNG5 SLC39A3 SETD5 C2orf80 DLGAP3 GAA CSNK1E MICAL3 SRP54 ATP5MJ SMARCA5 PSMC3 CALU CRIM1
Column: 41593_2024_1850_MOESM3_ESM.xlsx-Supplementary_Data_7-Unnamed_7

Genes (377): TNRC18 CRIM1 ZNF483 KCNF1 ATXN2L RAD54L2 CREBBP NALF2 BBX FEZ1 VGF SKI MICU3 KDM1B CHRM3 CCDC92 GOLGA8A ZMAT2 GPRASP1 GYS1 ZNF382 NPTXR CYB5R3 SRF DLG4 GDPD5 ITM2B COL4A2 RPS6KA2 PTCH1 RAPGEF1 BCL11A DDR1 TET3 TESK1 CDH23 YLPM1 ATP11A ANTXR1 PLEKHA6 TMEM178B SCN3B TNRC6B LRRTM1 CLIP3 PBX3 TRERF1 SCAF4 GRIK5 CTSC CSNK1E BCL9L PHC3 BCL11B PIP5K1C ZC3H18 CPNE4 ITGB8 SLITRK5 DLGAP4 HECTD4 GPRC5B COL12A1 PCNX2 FAM120B DGAT1 KNDC1 SCUBE3 OXSR1 PROSER1 FBXL16 BAHCC1 KCNK12 FMN2 IQSEC2 ZCCHC14 PXDN XKR6 NOVA1 PCLO KMT2C PRDM11 GABRA2 SHANK1 POLE3 WDR26 ZNF516 KCTD10 MCAM PRR12 PRRC2A MAN1B1 EXD3 IRF2BP2 BACH2 KIAA1671 KMT2A LRFN1 PABPC1 MYO10 CSMD2 CAMTA2 MTCL1 SLC6A8 PCDHB3 CRTC1 PALLD PCDHB10 CELSR3 RXRG DLGAP2 ATN1 WIPF3 FSIP2 UNC80 CYP4V2 CYB561 EP300 ABR RNF2 PCDH11X AUTS2 PPP2R5B TAOK3 SGCD PLXNB2 ST8SIA5 SRRM4 ZMIZ2 SESN3 PASK AFF2 RAI1 ELAPOR2 EBF4 INO80D PPM1B MDGA1 TIAL1 DENND2A CNTFR TDRP SYNGAP1 TTC28 HDAC8 ZNF586 FBL KCNK3 LRRC7 GPR27 BRD4 TMEM59L HIVEP3 STX16 CC2D1B ABHD17A FBRSL1 PAK6 MPPED2 GPATCH8 ZYX ANKRD11 ADRA1A SELENON AGAP2 KCNC1 SHANK3 REXO1 TSHZ3 EPHB1 TMEM132A XPO7 EP400 ZNF618 PLEKHH1 MTG1 AGPAT4 PIAS2 TMEM201 AFF3 DPH3 RNF38 CRYBG1 POU2F1 SETD7 NCAN RFX3 SHANK2 NYNRIN USP36 RNASET2 TMEM163 ZFHX3 RERE GRAMD1B IL11RA CPEB3 NUP210 TLCD3B RIPOR1 CMIP RCOR3 MAPK8IP1 MTSS1 SETD1B NHLRC2 BTG3 PNPLA6 SORL1 GRM5 ZMAT1 GOLGA8B C1orf216 DENND5A SETD5 ZC2HC1A IGF2R PFKFB2 OGDHL EEIG1 SIPA1L3 BRPF3 TACC2 KSR2 LZTS3 TTYH3 SAMD14 LUZP2 GRN NOPCHAP1 PTCHD4 FSTL4 PCDH7 STXBP1 CACNA1C SIX3 RNF150 CPLX2 KCNJ6 PRKACA FLNA ATP7B MAU2 DUSP8 PACS1 PLEKHM3 MAN2C1 DSCAML1 TNK2 PER1 TRRAP HMGA1 RABGAP1L ELAVL3 ZC3H4 RPH3A KIF3A JUND MOSMO XRN1 ZNF704 RCAN2 HRK SCRT1 CHERP HECTD2 NCOR2 PLEKHG2 KCNB1 CACNG5 PEA15 CREBZF ADCY5 SYMPK NUMBL NACAD ARHGAP26 ASPNAT NOVA2 SERBP1 CITED2 NRG1 DPF3 TMEM8B UBA2 SEMA6B IQSEC1 SBK1 FKBP11 POM121 PPP6R1 MN1 ZNF213 KCNC3 IKZF4 GALNT7 DLGAP3 POM121C MEGF10 PTPRG CD47 ARC LMTK3 CREB5 MGAT4C SEC24A IQSEC3 MICAL3 HELZ GSE1 SZT2 SLC25A22 TANC2 CIC SEC14L1 TMEM179 ZFHX4 KANSL1 MINK1 BCL2L11 SAMD4B BTBD2 ELAVL1 MEST MYEF2 NTRK3 KIAA1217 ZSWIM8 SHISA6 WNK1 ARID5A MBD5 CSNK2A2 INPP5J RAB23 ZFHX2 TRIM8 MAF LPP KLF8 SLC16A7 HCFC1 PLXNA3 JAKMIP3 CLIC1 IGSF9B RPS6KA3 RASD2 CNOT6 TRDMT1 FAT1 SLC6A17 TBL1X MSI2 MAP7D1 ABCA2 SLC39A3 UBR4 ARHGAP33 NFAT5 DCHS1 RFX7 SHC2 TM9SF3 LRRC4B AHDC1 KCNMA1 ARID1B FRMPD4 GRIN1 GAA PKD1 AKT2 SYN3 CACNA1H MAST1 ATP1B2
Column: 41593_2024_1850_MOESM3_ESM.xlsx-Supplementary_Data_8-UP_overlap

Genes (371): RPS29 MORF4L1 PGM2L1 RPL11 CFAP263 ZNF436 PLEKHB2 KIDINS220 NDUFA6 TRIM36 SLITRK4 DDX3X DDX24 DOK5 NSG1 NOLC1 RTN1 TPR GGH SMU1 RUFY3 COPS8 RIT1 ATP5F1A SNRPB2 POLR2B NNAT RPS23 LIN7C GDI2 TPM3 KITLG WDR47 SH3BGRL CCT8 SYT4 BTF3 TOP2B ATP11C CETN2 FDPS DHCR24 DCP2 PPP1R7 PREPL ATRNL1 MRPL35 SEPTIN11 RPL32 ZNF84 CHML GPD1L IL17RD RPL19 ZZZ3 NDUFB2 ZNF121 SPP1 KPNA2 COX6C KDM1A RSL1D1 FAM20B ATP6V1A DKK3 ETF1 ODC1 HSPBP1 REEP1 KLHL7 TFRC ACTL6B RPS18 FBXL2 IL1RAPL2 CAMK2B SMARCAD1 NDN AKT3 MYL12B RPLP0 RPS12 ATP8A1 XRCC6 WDR82 NCALD TUBA1C NDUFS4 GLCE TUBA1A IDH1 POLB PLXNC1 G3BP2 B4GAT1 TMEM183A YWHAQ RPL31 PPID RAP1GDS1 DCTN4 HSPA4 BEX2 UNC13B RPL38 PSMC1 CDH20 FNDC3A CACYBP PIP4K2C PCMT1 INSIG1 NECAB2 ARL6IP1 CCT6A DAP3 RPL12 NEIL2 TCEAL5 RNF152 SLC9A6 ACSL4 HMGCR SLC16A14 RPS27A VEZT ATP5F1C GUCY1A1 SLC6A15 UBE2L6 STARD4 MDH1 NEFL CTNNB1 UQCRC2 SSB NOS1 ATP5F1B RIOK1 UBA3 COQ7 DPCD MATCAP2 ZFP14 WDR44 UBC RPS25 STIP1 CLCN4 FH GOT1 LDHB CCT7 CCT2 ATMIN AMD1 TOMM20 GALNT1 GLOD4 TNR KARS1 NECAP1 GPAM NSF RPS4X HSPD1 MFAP3 RPL35A JPT1 ETFB CDK8 SRSF3 SPOCK3 HSP90AB1 TSC22D1 PSMA3 CSE1L HSD17B4 HSPA8 LANCL2 STMN2 UST KCNK9 RPL26 HMGCS1 MOCS2 PRDX1 PPAT PPP2R3C VPS50 PLP1 PAICS TMEM35A TUBB MSMO1 NIF3L1 ELAVL2 ILF2 CCT4 KIFAP3 DYNLL1 HTATSF1 FDFT1 BEX5 NSG2 AZIN1 YWHAE LRRC27 BZW2 NXPE3 SELENOW RPL5 RPS24 VDAC1 SDAD1 TUBB2A NACA C2orf80 KLHL13 NUTF2 CALM2 FLRT3 NRDC TMSB15A RRP36 PANX1 DNAJC8 ZMYND11 NAP1L3 EEF1B2 PPIA DIRAS2 RPL35 DHX9 POLR1E FAM107B RPL9 DRG1 ANKMY2 MCM4 GALNT14 ZC3H15 CNTN1 DNAJA2 RANBP6 XPO1 ZNF776 RAB15 RAB10 UQCRH ATP1A1 SLC2A3 RPL37A NAE1 SMARCA5 SYT13 NAP1L2 UBE2N NIPA1 GSTM3 GRM3 RNGTT WDR12 EYA4 ACAT2 RPL34 DRAXIN HSPA4L CORO7 GNPAT CKAP5 AGTPBP1 SNX4 VCP OPA1 KBTBD6 RPL7 MAP2K4 HSBP1 PACC1 THY1 NME1 FTSJ1 TERF2IP COPS9 YWHAB NDUFB11 ABCE1 CALM1 MBOAT2 COX7B ATP5IF1 CREG2 ATP2B1 TXN NDUFB9 NRIP1 VDAC3 NDFIP1 PLCXD2 BZW1 CYCS PRKAB2 DBI SELENOI RPSA ZHX1 RNF5 GJD2 HACD3 YWHAG SLC9A7 UBE2T SQLE RPS3A ATP5MJ MTMR9 TCF25 NDUFB6 TUBA1B DYNC1LI1 USP33 CALB1 CTR9 PDIA3 GMPS YBX1 RNF20 NBN HSDL1 ITFG1 TUB XRCC5 TUBB4B RPL39 RAB11A RAB27B SV2B AP3M2 IDI1 CYRIA VDAC2 UCHL1 ERP29 NPR3 MAPK1 ADCY1 LDLRAD4 TCP1 ENC1 GSPT2 RPL27 FARSB DNM1L RUVBL1 LMO3 DPYSL3 RBBP8 MGST3 CFL1 RRN3 CDKL2 DNAJA1 SCD CCT5 RPLP2 TXNDC17 RPL30 GABRB2 IL6ST PEBP1
Column: 41593_2024_1850_MOESM3_ESM.xlsx-Supplementary_Data_8-Down_overlap

Paper: PMC11802453 (part 2 of 2)
